Paper: PMC7077524
Gene lists read by software from the paper's tables and supplementary files (Rummagene). Names were converted to human gene symbols, whatever the organism studied; row order is not kept.

Column: EC-20-0026.nxml--Gene_transcript
Genes (6): ACAN, CBL, CUL7, IGF1R, IGFALS, OBSL1
